Source: Rummagene, which extracts columns of genes from supplementary tables. Genes are given as human symbols even where the study used another organism, and not in the table's order.

Genes (17): SMIM45, CCL7, WT1, MCEMP1, PTPRN, NMU, LHX2, NKX3-2, CLEC6A, IGF2BP1, OR2B6, TCL1A, ACTL8, DMP1, IBSP, NT5DC4, PRSS41
Column: 41523_2025_836_MOESM1_ESM.pdf-0-Symbol

Genes (24): LHX8, DAZL, FCRL4, TRIM15, IGFBPL1, MAGEB4, IL21, NTMT2, ULBP1, TLX1, SERPINB7, PRDM13, HOXB13, GPR31, HOXB9, MEIG1, OR2B2, INA, OTOG, TAFA4, TMEM52B, TLX3, CXorf49B, FGF5
Column: 41523_2025_836_MOESM1_ESM.pdf-1-POU4F1

Genes (25): LUZP4, CENPA, KISS1, DMRT1, SPIC, MYLK2, STRA8, NPHS1, MMP1, C4orf54, KLF1, CST1, ZNF280A, HTR1D, NKX1-2, PIMREG, F13B, PATE1, HOXC12, CLPS, ADAMTS20, MAGEB1, NOTUM, C11orf86, FAM216B
Column: 41523_2025_836_MOESM1_ESM.pdf-2-HLA-DPB2

Genes (23): CSAG1, ZP4, TMEM89, GJB6, CAMKV, KCNV1, SHD, ACP7, SLC5A5, LY6D, CSAG3, H1-6, IFNL3, SH2D7, IL31, DLX4, GTSF1L, MAFA, TLX2, LIX1, SMIM43, MAGEA2, MMP8
Column: 41523_2025_836_MOESM1_ESM.pdf-3-PCAT7

Genes (20): HMSD, RAET1L, FOXD3, AMTN, AKR1C4, PRR27, GABRQ, LIN28B, TEX11, TCF24, TAFA3, RDM1, AVPR1B, C1orf94, IL12B, DLL3, PDCL2, KRT2, FOXG1, KRT75
Column: 41523_2025_836_MOESM1_ESM.pdf-4-CCDC166

Genes (22): TRIML2, SYCN, NPBWR2, EPYC, LY6H, FABP2, RBM14-RBM4, H2BC12L, FABP6, GABRA5, TSACC, IL36RN, TMEFF1, RNASE9, TTBK1, PDX1, CHRNA6, LMO1, CASP14, IL40, GRM4, SLC1A6
Column: 41523_2025_836_MOESM1_ESM.pdf-5-CCL20

Genes (19): GHRHR, XAGE2, DPPA4, ALPP, EFNA2, OR1F1, CHRNA1, DPYSL5, FAM163A, KRT85, KASH5, MAGEA2B, RNASE10, SLC18A1, RXFP3, NKX2-2, TMEM270, GJA3, NPW
Column: 41523_2025_836_MOESM1_ESM.pdf-6-IVL

Genes (23): NRDE2, MIGA1, PLA2G6, DGKD, TBC1D28, HNRNPCL4, WDFY3, FANK1, IFT88, R3HDML, BTRC, NKX2-3, MAGEB6, DMRTA2, IDNK, ENTPD5, SH3GLB2, TECPR2, ZHX3, EPB41L5, CACNG5, AAAS, HECTD2
Column: 41523_2025_836_MOESM1_ESM.pdf-7-TMEM67

Genes (27): MRTFA, GRAMD1B, RNLS, EML3, EXOC6, ANTXR2, GK3, TOB2, ZBTB37, ENKD1, ZNF582, E2F5, CDK9, RGPD5, EOGT, CMC2, MAPKBP1, TTC8, ALDH18A1, PCNX1, SACK1G, DDI2, PLPP3, ARHGAP23, RPS6KA5, BAZ2B, FOXO1
Column: 41523_2025_836_MOESM1_ESM.pdf-8-LOC100505915

Genes (27): RECK, SLC5A4, MUC1, ZNF559, VWF, SLC24A1, MAD2L2, ENTPD3, SAMD15, MTERF4, ACOX3, DAAM2, HECTD4, PHF1, PPM1D, GNPTG, TNFSF4, DUSP6, STXBP1, EVC2, PPP3CC, NSUN6, DISP1, AMT, CCT6A, IFT81, IFT140
Column: 41523_2025_836_MOESM1_ESM.pdf-9-PRMT9

Genes (27): SUV39H2, PRKDC, RARA, GAS7, MON2, PRICKLE2, CKS1B, ZNF561, GHDC, AP4B1, SCNN1D, RNASEH2A, ERMARD, EEF1E1, RSPH4A, OGA, YIF1B, ARMCX4, PACC1, DNAJC27, ALDH1B1, IQUB, ZNF214, LGI4, DOCK1, TTC12, C4orf46
Column: 41523_2025_836_MOESM1_ESM.pdf-10-PHLPP1

Genes (26): H4C8, PEX11A, ZNF106, SPATA6, CCL8, ABTB2, ATE1, GNAQ, YIPF2, BOD1L1, STIM2, NCAPD2, WDR91, SGSH, F8, RETSAT, RGS11, ANKAR, ZNF724, CCNF, KDM8, TRIM41, DAP3, MAPK3, USP1, ACVR2A
Column: 41523_2025_836_MOESM1_ESM.pdf-11-RBM38

Genes (26): TSPAN2, VEGFA, ANAPC2, MAML3, LAMA2, STIP1, B4GALT1, CARF, PABPC3, PARPBP, IDH2, CEBPG, OLA1, TFRC, CKMT2, STRBP, SH3YL1, TXNIP, STRAP, N4BP2L2, H3C8, YES1, TOM1L2, GMPS, DRC3, TNFRSF21
Column: 41523_2025_836_MOESM1_ESM.pdf-12-IFT74

Genes (26): INTU, CCDC171, SCAF1, FZD6, TPST1, SNTB2, EFCAB13, ACADSB, PSMB4, POLD1, ARID5A, SSR2, ZNF491, HOMER3, SLC12A8, NUDT19, TBCCD1, PGAM5, PDIA6, BDH1, GORASP2, H2BC17, HDGF, KLHL41, UFSP2, RBM6
Column: 41523_2025_836_MOESM1_ESM.pdf-13-PAPSS1

Genes (25): TGIF2-RAB5IF, SKA2, HELZ, PSPH, TMPO, ARHGEF25, SLC52A2, ADSS2, TUBA1C, SLC35A2, TRIM24, DCK, MROH8, TARS1, TSHZ1, RAI14, NIPSNAP3B, PDIA4, BDP1, ARHGAP24, NSUN5, ZDHHC3, DCPS, EIF4A1, SPTBN2
Column: 41523_2025_836_MOESM1_ESM.pdf-14-USP18

Genes (27): ABHD14A, GART, ATP7B, SMC6, STARD7, PITPNM3, PEG3, MAIP1, LARP4B, TFG, C5orf34, WDR77, PLOD1, NOD1, FANCB, TOMM40, LIN9, BCAR3, SLC16A3, SLC29A2, SSBP2, ATXN3, MRPL11, NCSTN, ITGB3BP, HARS2, PNO1
Column: 41523_2025_836_MOESM1_ESM.pdf-15-RCC1

Genes (26): PCMTD2, ORAI1, EMC8, MESD, NIP7, JADE2, TP53BP2, LRR1, ARRB1, ARHGAP22, ABCF1, TBC1D17, NME1, RECQL4, KDELR2, PDXP, TEDC2, CCT3, PHYKPL, GCH1, WWOX, RELL1, DMXL1, HYOU1, TOMM34, TTC7B
Column: 41523_2025_836_MOESM1_ESM.pdf-16-ABCD4

Genes (27): NDUFB2, XPO5, MRGBP, HDAC4, ST14, NHSL2, RPA3, CLK3, AMIGO2, MAGED1, SSRP1, ALG3, ARL6IP6, ANKHD1, PLK4, LRRC45, TXNDC17, SF3A3, GALNT1, KNTC1, CCNQ, PSMB6, XAB2, POLE2, NDUFS2, POP4, SNRPE
Column: 41523_2025_836_MOESM1_ESM.pdf-17-ZNF23

Genes (27): MEIS2, BRCC3, MRPS23, FSAF1, DPH2, HAVCR2, VBP1, SMIM30, ARHGAP11B, SRSF3, MRPS17, PRPS2, CDC7, ORMDL2, CLMP, VCPIP1, FGFR2, CEP68, COA7, MCM7, SPINT2, DST, GYPC, LSM5, C3orf18, DIXDC1, KCTD5
Column: 41523_2025_836_MOESM1_ESM.pdf-18-CAPZA1

Genes (27): ZBTB7A, ZFC3H1, ATP5MJ, PABPC4, ALDH6A1, ZNF548, SH2B1, PSMD2, ARPC5L, UBQLN4, GPX8, PPP1R11, RPN1, C6orf62, H2AC12, ANP32B, IL18, ARPC2, SEC61A1, BAX, AP2M1, AP1S1, RCC2, TSPAN17, AKAP6, CALU, SESN1
Column: 41523_2025_836_MOESM1_ESM.pdf-19-GOLPH3

Genes (25): DDOST, CAP1, SERBP1, ATP6V1F, HENMT1, R3HDM1, PDCL3, RFC5, WDR76, CAD, EIF2AK2, MAZ, PDSS1, ATP6AP2, MCC, BID, NOP58, CENPO, PCDH12, ENOPH1, TARS3, MIMS1, MYL12A, SETMAR, TXNL4A
Column: 41523_2025_836_MOESM1_ESM.pdf-20-RAP2A

Genes (26): TMEM258, DNASE2, ATP5F1C, MAN2B1, ANKRD53, PTP4A1, CDC5L, KIAA0825, RAB29, PRIM1, ERI1, DUSP12, MARS1, HYLS1, INTS8, ACTR2, PFN1, YEATS2, APEX2, EPHA2, RDH11, CCNYL1, CFAP20, ITPK1, TK2, PLEKHB2
Column: 41523_2025_836_MOESM1_ESM.pdf-21-L3MBTL3

Genes (25): TM9SF2, KPNA4, GOLT1B, RTL8A, ICMT, KHSRP, MITF, BRMS1, LSM14A, COMMD6, SAMD1, CSTF2, SSR1, RANBP9, ITPA, SLC38A12, IPO9, TOPBP1, COQ2, ATL2, TAX1BP3, NARS1, CKLF, SNX8, SMG5
Column: 41523_2025_836_MOESM1_ESM.pdf-22-SNRPA1

Genes (27): UBE2D1, ARMC6, DYNC2H1, ACTG1, SLC9A6, NACC1, BTF3L4, SLC50A1, ZDHHC18, FAM91A1, MTHFR, RPS10, CMTM6, UQCRB, TXNDC9, SLC37A4, PSMD1, STMP1, CSNK2A3, YLPM1, NME2, COX8A, TBL2, FTSJ1, XPOT, PTPRJ, GTF2H4
Column: 41523_2025_836_MOESM1_ESM.pdf-23-TOMM22

Genes (27): FASTKD4, SIAH2, MRPS33, SDHC, MRPL44, ZNF483, MRPS34, NSDHL, TBC1D1, PNKD, PHF19, URI1, SET, RBBP4, COPG1, VDR, TSLIG1, DESI1, PANX1, CLPP, GSPT1, RPL28, TOR3A, MAPKAPK2, CCDC43, EAF1, ARPC3
Column: 41523_2025_836_MOESM1_ESM.pdf-24-GCA

Genes (27): GET4, SEPHS2, HSPH1, FTH1, SRM, GNB1, SFXN1, HCFC1, RHOA, RLIM, LAMTOR5, UBE2W, UGGT1, SIRT7, MRPL21, IFNGR2, PUS3, DPP3, TNPO3, MEMO1, TRMT44, TWF2, SLC31A1, SH3BP5L, PTPMT1, RRP15, HNRNPF
Column: 41523_2025_836_MOESM1_ESM.pdf-25-MFSD12

Genes (27): COP1, TSEN54, UBL7, ARCN1, PLEKHA8, EIF4E, HNRNPL, GMPPA, XPO6, ACLY, SARNP, UBE2G1, CCDC92, RAVER1, NEMP1, NECAP2, NPC1, SIRAL1, MED8, HNRNPUL1, VPS35, GANAB, ZNHIT3, COPB1, JOSD1, UBE3C, ELK1
Column: 41523_2025_836_MOESM1_ESM.pdf-26-IFT20

Genes (26): MYO1C, CDK12, SP2, WIPF2, RBM26, MOAP1, RHBDD1, BAZ2A, NFE2L2, CIPC, EP400, RIC8B, WHAMM, INTS15, ATG14, SLC15A4, PRDM10, RANBP10, ARID2, SF1, TUT1, GAPVD1, WDR26, TSTD2, LZTS2, MNT
Column: 41523_2025_836_MOESM1_ESM.pdf-27-EML4

Genes (26): NCOR2, CRELD1, FAM120AOS, ATXN2, FKTN, SUOX, ZNF207, TSPAN31, UBR3, FBXL17, GPATCH8, SZT2, ELL, PHC3, ZFYVE1, DIDO1, KDM6A, SAMD8, KDM3B, MARF1, BCL2L2, EPG5, TPCN2, HEATR5B, ZZEF1, XYLT2
Column: 41523_2025_836_MOESM1_ESM.pdf-28-SMARCC2

Genes (27): TNRC6B, PISD, SEC24B, IDS, ZNF197, ZNF25, CCDC71, FNDC3A, RUNDC1, MAPK7, SYNRG, MPRIP, ZNF518A, ZFYVE26, ELP1, POLG2, TSEN2, ST3GAL3, CES2, FPGS, FNBP4, RBM33, ERMAP, SHPK, NAF1, AKAP11, TAF1L
Column: 41523_2025_836_MOESM1_ESM.pdf-29-ZNF624

Genes (24): ZNG1E, FAM185A, CLASP2, CRTC1, ZNF641, TP53BP1, WBP1L, TANC1, CDC14B, APBB3, MKLN1, STN1, INPP5E, BTD, ASTE1, RBM4B, SOS2, OGG1, CDAN1, ASMTL, NLRX1, EXOC4, TRPV1, NBEAL1
Column: 41523_2025_836_MOESM1_ESM.pdf-30-SETD4

Genes (25): GATAD1, TAMM41, MARCHF8, ZBTB38, CASKIN2, C2CD5, ZSCAN26, MAT2A, ENGASE, LRRTM2, GORASP1, PACRGL, THAP6, RASA1, SELENOO, WDR73, HIPK2, ZNF592, LMBR1L, UBOX5, ZSCAN30, ZNF181, CCDC149, NUMBL, CBR4
Column: 41523_2025_836_MOESM1_ESM.pdf-31-PRDM2

Genes (26): TSC2, ZNF35, ZFYVE19, ZFYVE16, USP33, ASB8, BLCAP, CLCN6, CYP2R1, RMND5B, ERC1, DENND4A, ZFHX3, ZNF383, NAA80, ING5, TYW1B, FNIP1, CBLB, WDR13, LATS1, ZFAND4, DMWD, TBC1D4, ZNF783, NCKIPSD
Column: 41523_2025_836_MOESM1_ESM.pdf-32-ZNF585A

Genes (27): ZNF573, PCDHGA12, CSF1, KIF13A, SP1, ASPH, ZNF304, CEP44, ZFP36L1, ACSF2, ZFP14, CLTCL1, ATRIP, ANKRD26, LPP, CNNM3, TMOD2, SECISBP2L, USP4, ZC2HC1A, TRANK1, USP20, SRGAP2B, RBKS, ZC3H14, ZC3H12A, TENT2
Column: 41523_2025_836_MOESM1_ESM.pdf-33-RGL4

Genes (26): ZNF136, FHL2, FLYWCH1, MTMR9, FBXO8, NCOA1, SLC4A7, ZNF660-ZNF197, CASC3, ELP2, CDKL1, UBR1, STS, CABYR, CLK1, FYRD1, ANKMY2, ZSCAN25, GPC1, CREBL2, SPDYE21, PPIP5K2, CLHC1, ZNF549, ZSWIM8, TMEM192
Column: 41523_2025_836_MOESM1_ESM.pdf-34-MAP3K1

Genes (27): RELCH, KLF7, GLCCI1, ZNF619, NHERF2, PCNX4, L3HYPDH, ERO1B, NSUN3, HSD17B4, HES1, YPEL3, ZNF70, INO80, OSMR, TMEM175, ZNF345, DMAP1, NEK3, CASTOR2, EML1, PREPL, NCKAP5L, MLH3, PKP4, NAGS, HEG1
Column: 41523_2025_836_MOESM1_ESM.pdf-35-MICA

Genes (24): CDK5RAP3, RSRP1, ZNF568, ZFP28, YJU2B, TBC1D13, VASN, RALGDS, PRIMPOL, CNNM2, CHD6, NBPF9, EIF3L, ZNF692, PTPRM, TMEM106A, LRTOMT, PPFIBP1, COQ6, MKS1, BRAF, ARHGAP33, ZFHX2, SYNE2
Column: 41523_2025_836_MOESM1_ESM.pdf-36-RAPGEF2

Genes (27): ACVR1B, SRGAP3, RNF217, TRMO, RILPL1, TUBE1, ADD1, TPM2, BHLHE40, CCDC88B, ZNF844, GLYCTK, NRP1, ZNF667, POFUT3, ZNF439, STING1, TTC23, ZBTB48, DMTF1, CCDC62, USP35, ZNF433, DPYSL2, RAPGEF4, BICRAL, MIB2
Column: 41523_2025_836_MOESM1_ESM.pdf-37-LMLN

Genes (27): PLA2G4A, A4GALT, ZNF649, DIPK1A, TSPAN4, SH2D3C, FAM193A, RBM43, SMIM14, DOCK11, RAPGEF6, RAB6C, SPSB3, ZNF14, ZNF385A, ARHGAP32, ARMCX1, MCTP2, DUSP10, TACC1, STRADB, MTMR3, GALT, KCNJ13, ZNF34, SECISBP2, ORAI3
Column: 41523_2025_836_MOESM1_ESM.pdf-38-FGGY

Genes (26): MVB12B, ARHGEF17, GPSM1, HEXD, NUTM2G, UBN2, SUN1, ZNF527, TRMT10B, SLC37A2, ZNF449, CIC, LONP2, CCDC81, ARSD, NPAS2, IER5, TMEM205, CDC42EP4, ALS2CL, NBR1, DENND2A, FAAH, PGBD1, DDX5, ETV5
Column: 41523_2025_836_MOESM1_ESM.pdf-39-RBM47

Genes (25): MAPK8IP2, CCNL2, COMMD10, TMUB2, RNF111, ZNF182, PCDHGA4, ZNF841, NDST1, DRC11, CASP10, ZDHHC2, SPTBN5, WDR6, ZNF346, TMEM143, KLHL21, NBL1, ITGA8, PDE4A, ZNF225, POMT2, DOP1A, DHRS1, ZBTB49
Column: 41523_2025_836_MOESM1_ESM.pdf-40-BMS1P20

Genes (25): EPHB6, RBBP8, QPCT, BTBD7, DEPDC4, TUBGCP6, HID1, ZNF555, MDM4, ACRBP, RCBTB2, MAP3K4, DDX24, LMF1, DCAKD, D2HGDH, OTUD3, ROR1, RPA4, LRRC27, JRK, TESK2, POC5, EZH2, FAM120C
Column: 41523_2025_836_MOESM1_ESM.pdf-41-PICK1

Genes (24): ZNF221, FAM13C, STAT6, EGFR, GATM, RETREG1, KREMEN1, KLF9, RALGPS1, ATL1, CPEB2, LIMA1, SEMA6C, ACAD8, PLCD1, RRP8, SYNC, KANSL1, ARHGEF6, TSPYL4, ECI2, JHY, FOXO4, SEPSECS
Column: 41523_2025_836_MOESM1_ESM.pdf-42-PINK1-AS

Genes (27): BBIP1, TSSK3, METTL15, LMO4, AHR, NRIP1, PDE10A, NBPF15, LRP5, TMEM53, USP40, FZD3, MZF1, ANKRD33B, AUTS2, PABIR1, RERE, ALAD, CD99L2, ARMH1, ANOS1, FAM120B, SHROOM3, NUBPL, NPIPB13, PRSS23, MYSM1
Column: 41523_2025_836_MOESM1_ESM.pdf-43-ZNF699

Genes (26): SLC2A9, TRAK2, GEMIN8, STXBP4, OAS3, CALHM2, KLC1, IL11RA, ZNF407, IFI16, BBS1, KAZN, LTBP3, FCHSD1, KCNQ1, SPATA17, SNX1, CD200, LFNG, ZNF846, TRIOBP, TTLL5, C19orf44, STIMATE-MUSTN1, SARM1, SEMA3C
Column: 41523_2025_836_MOESM1_ESM.pdf-44-IQCC

Genes (25): SRSF6, EXOC6B, PIK3CG, ZNF20, ZNF133, GPRC5B, SMG6, PSTK, SLC40A1, ANKRA2, VWA8, BHLHE22, ANKRD37, BDH2, USP27X, JADE3, PTCHD4, SLIT1, GABBR1, AMIGO3, CARD10, ARSG, DRC4, SFSWAP, SSH3
Column: 41523_2025_836_MOESM1_ESM.pdf-45-ITFG2

Genes (26): ITGA1, CLIC2, SEC14L2, PCDHB9, NECTIN3, PLK2, PCMT1, CLSTN2, LNX1, LPCAT4, AK8, ACSS1, PRKCE, CRYBG1, MOB3B, CENPH, TSC1, EVA1C, PPIL6, METTL25, TCF7, MAP3K13, CRTAP, ZEB1, RHEB, FTO
Column: 41523_2025_836_MOESM1_ESM.pdf-46-SDHAP2

Genes (24): IFT43, RGMB, ATXN7, SLC16A7, PDE3A, CEACAM1, KAT6B, PTPRS, LRRD1, GRAMD1C, USP30, EDNRA, JAM2, ASB1, IFIT3, TGFB1I1, KIF17, SNRNP70, ABTB1, GSTM3, SLC25A25, TMEM135, CNTN4, GBP4
Column: 41523_2025_836_MOESM1_ESM.pdf-47-ITGA6

Genes (23): SHC3, CDKN2A, ABCA9, CRACR2A, ABL1, ZNF721, HYCC1, PLEKHM1, FGFR1, ANKRD42, GJD3, RAVER2, CYP2C8, ITIH2, UBE2L6, ARPC4-TTLL3, EPS8L2, TFCP2L1, CEP290, RIBC1, ITGB4, SPC25, KIF7
Column: 41523_2025_836_MOESM1_ESM.pdf-48-SYTL4

Genes (24): CHRM5, ARID4A, PCDHGA11, DAB2, ZNF823, TRIM3, APC2, H3-7, ISYNA1, PCDHGB6, TRPM6, IL18RAP, PILRB, PHOSPHO2, CFAP206, REP15, SLC39A6, ADAMTS1, TVP23C-CDRT4, STEAP1, EPHA4, CADM1, NUDT16, EIF3E
Column: 41523_2025_836_MOESM1_ESM.pdf-49-PLPPR2

Genes (23): CDH13, GOLGA8R, ZNF79, BRD8, TATDN1, ZFHX4, PSMA3, HACD3, NOP53, CROT, MAMLD1, SIX5, THTPA, ZNF799, UVSSA, PLAG1, SNX7, CRIM1, SULT1A1, RABL2A, FHIT, CYC1, TRIM52
Column: 41523_2025_836_MOESM1_ESM.pdf-50-ECE1-AS1

Genes (26): MPDZ, ZNF324, CRYBG3, RAB3IL1, TRIB3, TTC14, IFT46, RBM5, ZNF418, PCDHGB4, ARHGEF9, PCDHGB3, CCNL1, SPATA25, ZKSCAN7, COL16A1, ZFP36L2, UBXN11, FAM110A, LRRN1, WNT4, LAGE3, MBD5, PCLO, ZNF219, NPDC1
Column: 41523_2025_836_MOESM1_ESM.pdf-51-AGFG2

Genes (25): LY6E, PSD, MBOAT2, CORIN, XBP1, ZNF609, GGPS1, ZCCHC4, PCDHGA9, SLC35E4, CFAP54, SLC1A5, ZC4H2, NR3C1, SRSF5, STEAP3, INKA1, SHPRH, ITGA2B, ARL4A, UST, H2AX, ADPRM, L3MBTL1, POLR3G
Column: 41523_2025_836_MOESM1_ESM.pdf-52-REV1

Genes (24): NT5DC2, MAGED4, HIC1, ZNF175, TLN2, LAMA5, TCEAL1, ACKR1, CARMIL3, PIK3AP1, MYH3, RAPGEF3, RAB30, CEP78, AFF1, IFITM1, POU5F1B, SLC13A4, TEAD2, PDGFRB, AKR1C1, FERRY3, APCDD1L, DLK2
Column: 41523_2025_836_MOESM1_ESM.pdf-53-ATP1A1

Genes (23): VDAC1, FBXL7, HEMK1, VWA7, RAB38, PCDHB14, ABAT, ARFGEF1, ATG2B, PGM2, PRPF40B, MSR1, NDC1, FOXP1, ADD3, MIF, THEM6, TC2N, BATF, CCND2, GTF2IRD2B, TMEM50A, NSG1
Column: 41523_2025_836_MOESM1_ESM.pdf-54-CCL3

Genes (27): DLG5, TUBA1A, MKI67, SMARCD3, NHLRC1, WDR46, ALDH2, TGFB1, FAM111B, ALDH1L2, MIPOL1, EME1, MRPL12, FILIP1, C17orf107, VRK1, TTC21B, CDK19, OSTC, DDX47, MUC12, EFHC1, BUB1, FZD7, CYRIB, RMDN2, RPL7
Column: 41523_2025_836_MOESM1_ESM.pdf-55-QRICH2

Genes (24): SDR39U1, PEX12, FBXL5, GLRA1, RCCD1, DUSP1, EDARADD, BLTP1, SLC25A29, AMY2B, HSF1, RIC3, GPR39, AHI1, TCF4, DNAI4, HSPA4L, MPHOSPH8, PTDSS1, NPTXR, ZNF425, CENPV, NRAS, RABEP1
Column: 41523_2025_836_MOESM1_ESM.pdf-56-H2BC18

Genes (25): CHRNA5, UBAP2L, TOP1MT, WDR5, TGIF2, SCML1, MRPS16, HOOK1, DLG4, VTA1, ZNF607, ZDHHC11B, NAP1L5, ABCA10, ZBTB47, SNX33, TLR3, DCUN1D3, ZNF286A, KCNJ8, ARRDC4, SRP9, ADA2, ABLIM1, EYA1
Column: 41523_2025_836_MOESM1_ESM.pdf-57-CENPBD1

Genes (25): POU2AF3, KIAA1755, RAD51B, P4HTM, COX19, GASK1B, ASTN2, EPCIP, TADA2B, PRSS12, PAIP2, RHOBTB2, KNL1, DZIP1L, RHPN2, HERC6, CASP9, APBB1, MOK, STAT5B, ADAMTS3, METTL2B, AGPAT3, DLC1, TCF7L2
Column: 41523_2025_836_MOESM1_ESM.pdf-58-EMB

Genes (24): PPP1CA, FLRT3, ZNF703, DNAJB5, ZNF714, BTBD3, SLC13A3, EXOSC5, TPMT, ZNF471, STYK1, DPH6, TAB2, ZSCAN18, TAS2R10, BZW2, TUBG2, GTF3C5, ANKHD1-EIF4EBP3, CAB39L, HSD11B1L, PARP3, NMI, SEMA7A
Column: 41523_2025_836_MOESM1_ESM.pdf-59-PLEKHH3

Genes (24): AFMID, DLL1, MROH7, ASIC3, LRRC40, SMPDL3B, RHOJ, ZNF623, PPHLN1, FOXO6, PARM1, TMEM234, C2orf81, STARD8, GLI2, ARID5B, TMEM177, LMNB2, UBL5, CFAP58, POPDC1, IFIT5, UPF3B, RB1CC1
Column: 41523_2025_836_MOESM1_ESM.pdf-60-ZNF540

Genes (24): MLYCD, ABCA5, PCDHGB2, SNX21, TXN, UBQLNL, ISM1, TPPP, EPHB3, GTPBP4, ERH, KIF16B, MRS2, RBIS, NXF1, PSMA6, FIGNL2, HMGXB4, RBM20, PTPRK, ATF7-NPFF, CENPC, C5orf63, FMO5
Column: 41523_2025_836_MOESM1_ESM.pdf-61-CKAP2

Genes (26): TRMT9B, SREK1, OSGIN1, HLA-A, MYL5, TK1, FRY, SPDYA, VPS72, LIFR, SLC16A2, DOK6, GGT7, PAK3, ITIH3, SIGLEC9, CWC15, SLC33A2, TMEM108, SEZ6, VTN, KLHL29, MSX1, PALM, RAP1GDS1, ABCB10
Column: 41523_2025_836_MOESM1_ESM.pdf-62-ZNF575

Genes (24): GGT5, OSBPL3, PRKX, KIAA0232, EIF4E2, SLC5A6, BBS5, DSG3, MTUS1, PTPN13, ATP6V1E1, UTRN, PDCD2, C16orf86, B4GALT5, UBAC2, DDX17, BCL2, PSMA4, HMGA1, SYNE4, SMAP1, GIPR, TIGD5
Column: 41523_2025_836_MOESM1_ESM.pdf-63-PON1

Genes (27): ESAM, EDA, POLR2J, PDK1, KDF1, EMG1, HDX, ARF1, KCNQ4, BCL6, ARRDC3, PRMT5, USP39, ZNF687, SPATA33, LHFPL6, CHRD, GTF2IRD1, MSRB3, PLEKHH2, PAPOLB, DNAJB6, ALAS1, AK2, ACCS, FLAD1, UNC79
Column: 41523_2025_836_MOESM1_ESM.pdf-64-LOC554249

Paper: PMC12612227 (part 1 of 2)
